Paper: PMC12827112
Source: Rummagene, which extracts columns of genes from supplementary tables. Genes are given as human symbols even where the study used another organism, and not in the table's order.

Column: fmed-12-1717739.nxml-TABLE_3-Gene
Genes (5): SRC, AKT1, EGFR, STAT3, ESR1

Column: fmed-12-1717739.nxml-TABLE_4-Target
Genes (7): JAK1, JAK2, STAT3, EGFR, AKT1, ESR1, SRC
